Paper: PMC4778784
Source: Rummagene, which extracts columns of genes from supplementary tables. Genes are given as human symbols even where the study used another organism, and not in the table's order.

Column: dddt-10-885.nxml--Gene_symbol
Caption: 0.48-fold change for ERN2 and 1.35–1.91-fold changes for ERP44, DNAJC3, EIF2A, SEC62, and SERP1 (**Table 2**)  Genes identified by the unfolded protein response plus PCR arrayERN2ERP44DNAJC3EIF2ASEC62SERP1
Genes (6): DNAJC3 EIF2A ERN2 ERP44 SEC62 SERP1
